Paper: PMC4634137
Gene lists read by software from the paper's tables and supplementary files (Rummagene). Names were converted to human gene symbols, whatever the organism studied; row order is not kept.

Column: ncomms9549-s5.xlsx-HC_markers-Unnamed_1
Caption: Supplementary Data 4Marker genes of inner-ear HCs
Genes (145): ACBD7, ACTC1, ADGRV1, ANKFN1, ANO4, AP3B2, APOM, ARHGDIG, ARMC3, ASIC1, ATOH1, ATP8A2, B3GALT5, B3GNT8, BARHL1, BDNF, CABP2, CACNG5, CCDC88B, CD164L2, CELSR3, CFAP45, CFAP52, CFAP65, CHGA, CHGB, CHRNA1, CHRNA10, CHRNA9, CHRNB2, CIB2, CLN6, CLRN1, CORO2A, CPNE9, CXCL14, CYP11A1, DAW1, DCTN3, DLK2, DLL3, DNAAF11, DNAJC5B, DNALI1, DRC10, DRC2, DRC9, DYNLT5, EDARADD, ELFN1, ELMOD1, ESPN, FAIM2, FANCA, FANK1, FBXO36, FCHO1, FGF5, FN3K, FSCN2, GABRB3, GCA, GDAP1, GFI1, GPR155, GPR156, GPX2, GRP, GRXCR1, GRXCR2, INSM1, KCNA10, KCNF1, KCNMB2, KIF9, KNCN, LHX3, LIPH, LOXHD1, LRRC9, MDH1B, MMP24, MORN5, MREG, MYO15A, MYO3B, MYT1, NEFL, NEFM, NEK5, NEUROD6, NHLH1, NIN, NRSN1, NRXN3, OCM, ODAD1, ODAD2, OTOF, P2RX3, PACSIN1, PAQR9, PCDH8, PCP4L1, PCSK5, PDZD7, PJVK, PLCH2, POLE, POU2AF1, PPP1R14A, PPP1R27, PTPRQ, PVALB, RAB3B, RASD2, RIMBP2, RYR2, SCG3, SCN11A, SCN3B, SLC26A5, SLC7A14, SLC8A1, SLC9A9, SMPX, SMTN, SPAG6, STRC, SULT4A1, THSD7B, TJAP1, TMEM91, TMPRSS7, TNC, TOMT, TRIM36, TRIM45, TRIM71, TTC24, TTC29, WFDC12, XIRP2, ZCCHC12, ZNF276

Column: ncomms9549-s5.xlsx-ENSC_markers-TargetID
Caption: Supplementary Data 4Marker genes of inner-ear HCs
Genes (30): ATP6V1B1, BPIFB3, CDH3, CDON, CLDN8, CRABP1, EPYC, GALM, GALNT3, IGF1, KCNE1, LMX1A, LRP2, MELTF, NOX3, NR2E1, OC90, OTX2, PAPPA2, PAPSS2, PLSCR2, PTGDS, RNASE1, RSPO2, SCNN1B, SLK, SPINK5, TACR3, TTR, VMO1

Column: ncomms9549-s7.xlsx-ZF_Hair_cell_data-Unnamed_1
Caption: Supplementary Data 6Gene expression profiles in Zebrafish hair cells. Expression levels measured using RNA-seq in transgenic zebrafish which express GFP predominantly in hair cells. Data were recorded for sorted GFP-positive (+) and negative (−) cells from 5 day post fertilization (dpf) larvae using flow cytometry
Genes (1953): AADACL2, AADAT, AAMDC, AASDHPPT, ABCA3, ABCC1, ABCC10, ABCC3, ABCD4, ABCF3, ABHD14B, ABLIM2, ABT1, ABTB1, ACER2, ACER3, ACLY, ACP2, ACSBG1, ACSF3, ACSL6, ACTC1, ACTR3, ACTR3B, ADAM12, ADAM22, ADAM33, ADAMTS12, ADAMTS14, ADAMTS17, ADAMTS3, ADAMTSL3, ADAMTSL4, ADAMTSL5, ADAP1, ADCK2, ADCY9, ADGRA3, ADGRG3, ADRA1D, AFAP1, AFAP1L2, AFF2, AFG2A, AFG2B, AFG3L2, AGAP2, AGAP9, AGO1, AGO2, AGPAT5, AHSG, AIFM2, AIMP2, AIPL1, AK1, AKIP1, AKR7A3, ALDH1L2, ALG11, ALKBH1, ALKBH4, ALKBH8, ALMS1, ALPK1, ALPP, ALX3, AMDHD1, AMN, AMOTL1, ANAPC13, ANAPC15, ANAPC4, ANGPT2, ANGPT4, ANKLE1, ANKMY1, ANKRD11, ANKRD13B, ANKRD13D, ANKRD27, ANKRD30B, ANKRD39, ANKRD40, ANKRD42, ANKRD50, ANKS3, ANO10, ANO6, ANTKMT, ANXA9, AOC2, AP1AR, AP2A2, AP3B2, AP5B1, AP5M1, AP5Z1, APBA3, APBB1, APBB3, APC2, APCDD1L, APCS, APLF, APOL2, APOM, APOOL, ARAP2, ARFGAP1, ARFGEF2, ARHGAP18, ARHGAP24, ARHGAP25, ARHGAP33, ARHGAP40, ARHGAP9, ARHGEF17, ARHGEF37, ARHGEF38, ARHGEF4, ARHGEF40, ARHGEF5, ARID3A, ARID3C, ARID5B, ARL14EP, ARL8A, ARMC10, ARMC3, ARMC5, ARMC6, ARMC7, ARMC8, ARMC9, ARRDC3, ARSB, ARSG, ARSJ, ASCC3, ASIP, ASPH, ASPHD1, ASXL1, ASXL2, ATAD2, ATAD2B, ATF6B, ATF7IP2, ATG14, ATG2A, ATG7, ATOX1, ATP10B, ATP23, ATP5F1B, ATP5MC2, ATP5MF, ATP5MK, ATP6V0E1, ATP6V0E2, ATP6V1C2, ATP7B, ATP8B1, ATP8B4, ATP9A, ATXN1L, ATXN2, ATXN3L, ATXN7, ATXN7L1, AVIL, AVL9, AVPI1, B2M, B4GALT3, BABAM1, BAHCC1, BARX2, BBX, BCL10, BCL11B, BCL2L14, BCL6B, BCORL1, BEND2, BEND7, BICDL2, BNC1, BOD1L1, BOLA2, BPTF, BRCA1, BRCC3, BRICD5, BRK1, BRWD3, BUB1, BUB1B, BUD13, C1QBP, C2CD2, C2CD3, C2CD4A, C4A, C5AR1, CA10, CAAP1, CACFD1, CACHD1, CACTIN, CAMKK2, CAPN10, CAPN12, CAPN15, CARD11, CARD14, CARD8, CARMIL2, CARMIL3, CASS4, CATSPER1, CBFA2T2, CBFA2T3, CC2D1A, CCDC107, CCDC110, CCDC117, CCDC137, CCDC142, CCDC150, CCDC160, CCDC167, CCDC171, CCDC174, CCDC30, CCDC34, CCDC39, CCDC61, CCDC69, CCDC71, CCDC77, CCDC86, CCDC88A, CCDC88C, CCDC92, CCDC97, CCNDBP1, CCNJL, CCNT1, CCS, CCSER1, CD109, CD200R1L, CD28, CD302, CD37, CD53, CD68, CD9, CD93, CDA, CDC37, CDC42SE2, CDC50B, CDC6, CDCA2, CDCA4, CDCA7L, CDH19, CDH23, CDH26, CDH4, CDH8, CDIP1, CDK14, CDK18, CDK4, CDK5RAP1, CDK5RAP2, CDKN2AIP, CDPF1, CDS1, CECR2, CENATAC, CENPE, CENPK, CENPT, CEP120, CEP135, CEP152, CEP192, CEP250, CEP350, CEP57, CEP85, CERKL, CERS1, CFAP184, CFAP44, CFAP45, CFAP46, CFAP53, CFAP57, CFAP65, CFAP70, CFAP91, CGREF1, CHCHD5, CHD1, CHD6, CHDH, CHST13, CHST15, CHST6, CHST7, CHSY3, CHTF8, CIB3, CIDEC, CINP, CIRSR, CITED1, CKAP2, CKAP2L, CKAP4, CLCF1, CLCN4, CLEC17A, CLEC19A, CLEC4M, CLIC6, CLIP3, CLMP, CLP1, CLRN2, CLTB, CLTRN, CMSS1, CNBD1, CNDP1, CNIH4, CNNM3, CNOT2, CNTLN, CNTN4, CNTN6, COA4, COG4, COL12A1, COL13A1, COL4A6, COMMD6, COMP, COPS6, COQ2, COQ5, COQ7, CORT, COX14, COX18, COX19, CPEB2, CPN2, CPXM2, CREB3L4, CREB5, CREBZF, CREG1, CREM, CRIP2, CRIP3, CRISPLD2, CRLS1, CRTAM, CRTC3, CRY2, CRYBG2, CSMD2, CSNK2A1, CTAG2, CTBP1, CTBP2, CTC1, CTIF, CTU1, CYLC2, CYP27B1, CYSTM1, CYTH2, CYTIP, DAGLA, DALRD3, DAPK1, DBF4B, DBNDD1, DBNDD2, DCAF8, DCSTAMP, DCUN1D3, DDR1, DDX11, DDX17, DDX24, DEAF1, DEDD, DEDD2, DEK, DENND1A, DENND1C, DENND4B, DENND4C, DEPDC4, DGKE, DGKG, DGKI, DHRS4, DHX29, DHX30, DHX33, DHX35, DHX36, DHX58, DIAPH1, DIS3L2, DLC1, DLEU7, DMWD, DNAH10, DNAH2, DNAH3, DNAH5, DNAH8, DNAI2, DNAI3, DNAJA4, DNAJB14, DNAJB2, DNAJB9, DNAJC14, DNAJC25, DNAL1, DNER, DNLZ, DNMBP, DOC2B, DOCK10, DOCK2, DOCK6, DOK4, DPEP1, DPEP2, DPH3, DPH6, DPP10, DPY19L3, DQX1, DRC7, DRC9, DSCAML1, DSN1, DST, DTWD2, DTX2, DTX3, DTX3L, DUSP21, DXO, DYNC1H1, DYNC2I1, DYNLRB2, DYRK3, E2F2, E2F3, E2F6, EARS2, ECE2, ECEL1, ECI2, ECT2L, EDEM3, EEF1AKMT2, EEF1E1, EFCAB10, EFCAB6, EFS, EGFL6, EGFLAM, EGR3, EHBP1, EHD4, EI24, EIF1AD, EIF1B, EIF2A, EIF3F, EIF3K, ELL3, ELMO1, ELMO2, ELMO3, EMB, EME2, EML5, EML6, ENDOU, ENGASE, ENKD1, ENO4, ENOX2, EOGT, EPB41L1, EPB41L2, EPCAM, EPG5, EPHA5, EPHB1, EPHB6, EPN2, EPS8, ERCC6L2, ERFE, ERGIC1, ERICH1, ERICH2, ERO1B, ERP27, ESCO1, ESM1, ESPL1, EVI5L, EXO5, EYS, F8A2, FAAH, FADS6, FAIM2, FAM107A, FAM110D, FAM114A2, FAM124A, FAM124B, FAM135B, FAM13A, FAM149A, FAM149B1, FAM161A, FAM161B, FAM168B, FAM174B, FAM177B, FAM180A, FAM181B, FAM234A, FAM3D, FAM53C, FANCA, FAR2, FASTKD2, FASTKD5, FAT2, FAT3, FAT4, FBLIM1, FBLN7, FBN1, FBRS, FBXL16, FBXL17, FBXL6, FBXL7, FBXO28, FBXO31, FBXO33, FBXO34, FBXO38, FBXO4, FBXO41, FBXO46, FBXO48, FBXW12, FCF1, FCHO1, FCHO2, FCSK, FDFT1, FDXACB1, FDXR, FERMT1, FGFBP3, FGL1, FHOD1, FIS1, FJX1, FKBP15, FNBP4, FNDC3A, FNIP1, FNIP2, FOCAD, FOLH1, FOS, FOXJ2, FOXJ3, FOXL2, FOXO4, FOXRED1, FRG1, FRMD1, FRMD4A, FRMPD3, FRRS1L, FRS3, FSD2, FTL, FUZ, FYB1, G0S2, G6PC3, GAB2, GABRB1, GAL, GAL3ST4, GALNT15, GALNT16, GALNT17, GALNT3, GALNT6, GALNT9, GALNTL6, GALT, GAN, GANC, GAREM1, GARNL3, GAS2, GASK1A, GATAD2B, GATC, GBA1, GCA, GDPD2, GEMIN6, GEMIN7, GEMIN8, GEN1, GFOD1, GFRAL, GGT7, GID4, GIN1, GINS4, GIPC3, GIPR, GIT1, GK, GLDC, GLOD5, GLP2R, GLYCTK, GMIP, GOLM1, GP9, GPAA1, GPAM, GPANK1, GPAT4, GPATCH2, GPATCH3, GPHRB, GPN1, GPR152, GPR156, GPR31, GPR32, GPSM3, GPX2, GPX8, GRAMD1B, GRAMD1C, GRB7, GRK6, GRM4, GRXCR1, GRXCR2, GSE1, GSKIP, GSTZ1, GTF2A2, GTF3C1, GTPBP8, GTSE1, GTSF1, GUCD1, GUCY1A2, GZF1, H1-6, H6PD, HACD1, HAP1, HASPIN, HAUS4, HAUS8, HBM, HCN1, HDAC5, HDHD5, HDX, HEATR6, HECTD2, HECTD4, HEMK2, HERC1, HERC3, HERC4, HEXD, HGSNAT, HHIPL2, HID1, HMGXB3, HNRNPH3, HNRNPUL2, HOMER2, HOOK3, HPCAL1, HPDL, HPGD, HPS6, HRC, HS1BP3, HS2ST1, HSD17B4, HSPA12A, HSPA4L, HSPH1, HTR2B, HTRA3, HYAL4, HYPK, ICA1, IDH2, IER2, IER3IP1, IFITM10, IFITM5, IFT74, IGFALS, IGFLR1, IGLON5, IGSF10, IGSF3, IGSF6, IGSF8, IKBIP, IKZF2, IKZF4, IL16, IL1RAP, IL36R, IL4I1, ILKAP, INCENP, INO80B, INO80E, INPP1, INPP5D, INSM2, INTS14, INTS4, INTU, IP6K1, IPO11, IQGAP3, IQSEC2, IQUB, IRF2BPL, IRF3, IRS1, IRS2, ISCA2, ITFG1, ITGA4, ITGAE, ITGAL, ITGAM, ITGB1BP2, ITGB2, ITGB7, ITPRIPL2, IWS1, IZUMO1R, JADE2, JAKMIP1, JAKMIP3, JMJD4, JTB, KANK1, KANK2, KANK4, KANSL1, KATNAL1, KATNBL1, KBTBD11, KBTBD2, KCNA3, KCNA4, KCNA7, KCNE1, KCNG1, KCNG3, KCNH4, KCNJ15, KCNJ16, KCNN2, KCTD15, KCTD17, KCTD20, KDM3B, KDM4C, KEL, KGD4, KHDRBS3, KIF13A, KIF20A, KIF20B, KIF21B, KIF22, KIF25, KIF4A, KIF9, KLC2, KLF14, KLHDC2, KLHDC3, KLHL14, KLHL2, KLHL3, KLHL4, KLHL7, KNCN, KPNA6, KRT222, KRTCAP2, KRTCAP3, KTI12, KXD1, L3HYPDH, LAMA1, LAMA2, LAMTOR1, LAMTOR4, LANCL2, LBH, LDLRAD2, LEKR1, LENG8, LENG9, LEPROT, LETMD1, LGR4, LHFPL4, LHX3, LIG1, LIG3, LIMD2, LIPT2, LIX1, LLPH, LMCD1, LMF1, LMLN, LMTK3, LONRF2, LPXN, LRBA, LRCH1, LRCH3, LRFN1, LRFN3, LRIG3, LRP10, LRP3, LRP4, LRRC41, LRRC45, LRRC53, LRRC61, LRRC7, LRRC71, LRRC73, LRRC75A, LRRC8E, LSM3, LSM5, LTB4R2, LTBP1, LTBR, LTN1, LUC7L3, LURAP1, LUZP1, LYAR, LYPLAL1, LYRM7, LYRM9, LZTS1, MAD2L1BP, MALSU1, MAML1, MAN1A2, MAN2A2, MAN2B1, MAN2B2, MAN2C1, MANBAL, MANEAL, MAP1B, MAP3K1, MAP3K13, MAP3K2, MAP3K6, MAP3K8, MAP4K1, MAP4K4, MAP6D1, MAP7D3, MAPKAP1, MAPKBP1, MAPRE2, MARS2, MARVELD3, MASP1, MAST2, MAT2B, MBD5, MBLAC1, MBTD1, MCC, MCF2L2, MCM8, MCPH1, MCRIP2, MCUR1, MDC1, MDH1B, MDH2, MDP1, MEAF6, MED17, MEF2A, MEOX2, METTL15, METTL18, METTL24, METTL25, METTL4, METTL9, MEX3A, MEX3C, MFAP3L, MFSD1, MFSD2B, MGST3, MIA, MIIP, MIMS2, MINDY4, MINDY4B, MIS12, MIS18BP1, MKI67, MLF1, MLIP, MMP21, MMP23B, MMS19, MNMIP1, MNT, MOCS1, MON2, MOSMO, MOV10L1, MPC1, MPLKIP, MPRIP, MRC2, MREG, MRGBP, MRPL1, MRPL18, MRPL2, MRPL21, MRPL32, MRPL34, MRPL4, MRPL42, MRPL47, MRPL49, MRPL51, MRPL52, MRPL55, MRPL58, MRPS17, MRPS21, MRPS26, MRPS28, MRPS35, MRPS9, MRS2, MRTO4, MSANTD1, MSANTD2, MSH4, MSRA, MTA1, MTBP, MTCL2, MTERF1, MTERF2, MTERF4, MTFMT, MTFP1, MTFR2, MTHFS, MTMR11, MTMR8, MTNR1A, MTO1, MTPAP, MTR, MTSS1, MTTP, MUC17, MUC4, MVD, MYCBP, MYL4, MYO1D, MYO1G, MYO3B, MYO5C, MYOCD, MYOM3, MZT2A, N4BP2L1, NAA30, NABP2, NAGA, NAGK, NAGPA, NAGS, NAPSA, NARS2, NAT14, NAT16, NAT8, NAT9, NAXD, NBEAL1, NBL1, NCKAP1L, NCKIPSD, NCOA5, NCR3LG1, NCSTN, NDFIP2, NDNF, NDST1, NDUFA3, NDUFAF3, NDUFAF7, NDUFB1, NDUFB2, NDUFB3, NDUFB7, NDUFC2, NECAB3, NEK10, NEURL1B, NEURL4, NFATC4, NFE2L1, NFKBIB, NFKBID, NFKBIL1, NFKBIZ, NFRKB, NFX1, NGEF, NGRN, NHLRC3, NHSL2, NINL, NIPAL4, NLRC5, NMI, NMNAT3, NOD1, NOP14, NOP53, NOP9, NPAS3, NPAT, NPC1L1, NPR2, NR1H3, NRBP1, NRDE2, NRSN2, NSMCE2, NSUN6, NSUN7, NTAN1, NTF4, NTN4, NTN5, NUDT19, NUDT7, NUDT8, NUFIP1, NUFIP2, NUP153, NUP42, NUP54, NUP62CL, NWD1, NXNL1, NYNRIN, OARD1, OAT, OBI1, OBSCN, ODAD1, ODAD2, OGDHL, OGFOD3, OIT3, OLAH, OLFML1, OLIG3, OMA1, ORAI2, ORC4, OSBPL8, OSGIN1, OTOA, OTOG, OTOP1, OTOS, OTUD7A, OXLD1, OXSM, P2RY14, P2RY6, P3H2, PAGR1, PALD1, PALLD, PALM2AKAP2, PALM3, PAM, PAMR1, PANX3, PAOX, PAQR9, PARG, PARM1, PARP10, PARP12, PARP14, PARP4, PARP8, PARP9, PARVG, PATZ1, PAXBP1, PCBP4, PCDH11Y, PCDH12, PCDH20, PCDH8, PCDH9, PCIF1, PCNT, PCNX3, PCSK6, PDCD1LG2, PDE1A, PDE3B, PDE4A, PDE4DIP, PDE8B, PDGFC, PDILT, PDPR, PDRG1, PDXP, PDZD8, PEA15, PELI3, PELP1, PEX11G, PEX6, PFDN4, PGAP3, PGAP4, PHF3, PHGR1, PHKA2, PHKB, PHLPP1, PHTF1, PHTF2, PHYKPL, PI16, PICK1, PIDD1, PIGG, PIGH, PIGM, PIGN, PIGS, PIGV, PIGW, PIM3, PITHD1, PITPNM2, PJVK, PKD1, PKDCC, PKLR, PKP4, PLA2R1, PLB1, PLCB2, PLCL2, PLEKHA4, PLEKHA6, PLEKHG1, PLEKHG3, PLEKHG4, PLEKHJ1, PLEKHM1, PLEKHM3, PLEKHO2, PLIN5, PLLP, PLXNA2, PMF1, PMM1, PMVK, PNKP, PNPLA2, POF1B, POFUT4, POLD4, POLDIP3, POLE4, POLG2, POLH, POLQ, POLR1D, POLR1G, POLR2H, POLR2K, POLR2L, POLR3A, POLRMT, POP1, POU2F3, POU6F2, PPEF2, PPFIA3, PPID, PPIL3, PPIP5K2, PPM1J, PPP1R15A, PPP1R15B, PPP1R16A, PPP1R1B, PPP1R2, PPP1R21, PPP1R35, PPP1R3E, PPP2R2D, PPP2R5B, PPP2R5C, PPP4R3B, PPP5C, PRAME, PRDM12, PREB, PREX1, PREX2, PRIMPOL, PRKAB2, PRKD1, PRKD3, PRKDC, PROB1, PROCA1, PRODH2, PROSER1, PRR13, PRR5, PRR7, PRRC2B, PRRG1, PRRT2, PRRT3, PRSS16, PRSS23, PSD2, PSMB10, PSMG4, PSPH, PTAFR, PTBP3, PTDSS2, PTGIR, PTGR2, PTMS, PTPN6, PTPRR, PTS, PUSL1, PWWP2A, PXMP2, PYURF, QKI, QPCT, QSOX2, R3HDM4, RAB21, RAB3IL1, RAB43, RABEP2, RABEPK, RABGAP1L, RAI1, RAI2, RALB, RALGAPA2, RALGAPB, RAMP1, RANGRF, RAP1GDS1, RAPGEFL1, RASA2, RASGRF1, RASIP1, RASSF3, RASSF5, RB1CC1, RBBP8, RBBP8NL, RBFA, RBL2, RBM10, RBM12B, RBM25, RBM26, RBM47, RBM6, RBM7, RBPMS, RBSN, RDM1, RECK, RECQL5, REEP1, RELL1, RELL2, REPS2, RERG, RETREG1, REV1, REXO4, RFK, RFWD3, RGS9BP, RHBDD1, RHNO1, RHOBTB3, RIBC2, RILP, RIN3, RINL, RIPOR3, RLIM, RMDN1, RMDN2, RNF112, RNF122, RNF144B, RNF157, RNF167, RNF169, RNF19A, RNF20, RNF208, RNF214, RNF215, RNF222, RNF38, RNF4, RNF5, RNF8, RNPEPL1, ROMO1, RORC, RPAIN, RPGRIP1, RPL29, RPL31, RPL37A, RPL38, RPRD1A, RPS17, RPS19BP1, RPS20, RPS27L, RPS6, RPS6KA2, RPS6KA5, RPS6KA6, RPS6KL1, RPTOR, RPUSD2, RPUSD4, RRP8, RSL1D1, RSPH1, RSPH10B2, RTEL1, RTF2, RUFY1, RUMY2, RUNDC1, RUSC1, SAC3D1, SACK1C, SACK1E, SACM1L, SAMHD1, SARAF, SARNP, SASH3, SATB1, SAYSD1, SBK1, SCAF1, SCAF8, SCAMP3, SCARB2, SCARF2, SCGN, SCML2, SCO1, SCUBE1, SCUBE3, SCYL2, SDE2, SDHAF1, SDR39U1, SDR42E2, SDSL, SEC16A, SEC16B, SEC24A, SEC24B, SECISBP2, SECISBP2L, SEL1L3, SELENOI, SEMA4C, SEMA4D, SEMA4F, SENP1, SENP2, SERINC3, SERINC4, SERPING1, SERTAD4, SETBP1, SETDB2, SEZ6L2, SF3B2, SGIP1, SGPP2, SH2B2, SH2D1B, SH2D2A, SH2D3A, SH2D4A, SH3BGRL, SH3BP1, SH3BP2, SH3RF1, SHB, SHC1, SHC3, SHF, SHISA2, SHISA5, SHKBP1, SHLD2, SHPRH, SI, SIK1, SIK3, SIKE1, SIMC1, SIPA1, SIPA1L3, SIRT4, SKIC3, SKIC8, SKIDA1, SKOR2, SLC13A4, SLC16A13, SLC16A8, SLC17A3, SLC19A1, SLC19A2, SLC20A2, SLC22A13, SLC22A14, SLC22A15, SLC22A16, SLC22A3, SLC25A17, SLC25A19, SLC25A24, SLC25A34, SLC25A48, SLC27A3, SLC29A3, SLC2A13, SLC31A2, SLC33A2, SLC35A1, SLC35A2, SLC35G1, SLC36A4, SLC38A9, SLC39A14, SLC41A3, SLC44A4, SLC45A1, SLC46A2, SLC4A3, SLC4A7, SLC4A8, SLC5A10, SLC5A8, SLC66A1, SLC66A2, SLC6A11, SLC6A13, SLC6A14, SLC6A3, SLC6A7, SLC75A1, SLC7A13, SLC7A5, SLC8B1, SLC9A1, SLITRK4, SLITRK6, SLX1A, SLX4IP, SMARCA1, SMARCC2, SMC6, SMG9, SMIM7, SMPDL3B, SMUG1, SNAP47, SNAPC2, SNED1, SNRNP200, SNRNP25, SNRPG, SNTA1, SNTB2, SNX16, SNX20, SNX22, SNX25, SON, SORBS1, SORCS2, SORL1, SOWAHD, SOX13, SPA17, SPAG17, SPATA7, SPDL1, SPEF1, SPG7, SPHK2, SPIN2B, SPINK4, SPMAP2, SPSB3, SRCAP, SREK1IP1, SRFBP1, SRGAP3, SRPK2, SRPRB, SRRM2, SRSF7, SS18L2, SSTR5, ST6GALNAC2, ST7, STAMBPL1, STARD10, STARD4, STARD7, STARD9, STBD1, STING1, STMN3, STPG2, STRC, STRN, STT3B, STX10, STX18, STX1A, STXBP4, SUN2, SUOX, SURF2, SUSD2, SUSD3, SUSD4, SV2A, SVEP1, SYDE1, SYDE2, SYMPK, SYNE3, SYNRG, SYPL2, SYS1, SYT15, SYTL1, SYTL4, TACC2, TADA1, TAF15, TAF1C, TAL1, TAMM41, TAPBPL, TARS2, TARS3, TATDN1, TATDN3, TBATA, TBC1D10B, TBC1D10C, TBC1D13, TBC1D14, TBC1D2, TBC1D24, TBC1D30, TBC1D4, TBC1D8B, TBC1D9B, TBCC, TBKBP1, TBL1XR1, TCF20, TCF24, TCP11L2, TCTN2, TDRD12, TDRKH, TEAD4, TEKT1, TEKT4, TEKTL1, TENM1, TENM3, TENT4B, TEP1, TEPSIN, TERF2IP, TESPA1, TFPT, TGFBR3L, TGIF2, THAP1, THBD, THEM4, THEMIS2, THOP1, THSD1, THUMPD1, TIFA, TIMELESS, TIMM21, TIMM22, TIMMDC1, TKT, TLNRD1, TM2D2, TMC5, TMC8, TMCC2, TMCO6, TMED6, TMED8, TMEM101, TMEM102, TMEM116, TMEM128, TMEM131, TMEM132A, TMEM132E, TMEM134, TMEM138, TMEM14A, TMEM17, TMEM184C, TMEM185B, TMEM186, TMEM200B, TMEM201, TMEM208, TMEM218, TMEM220, TMEM248, TMEM254, TMEM255A, TMEM255B, TMEM38B, TMEM43, TMEM45A, TMEM47, TMEM63A, TMEM63C, TMEM71, TMEM87A, TMEM97, TMEM98, TMPPE, TMPRSS7, TMSB15A, TNFRSF11A, TNFRSF11B, TNFRSF25, TNIP2, TNRC18, TNRC6A, TOB2, TOM1L2, TONSL, TOR3A, TOX2, TP53BP1, TP53I13, TP53INP2, TPCN2, TPP2, TPPP2, TPRA1, TRABD2A, TRAF3IP2, TRAF3IP3, TRAFD1, TRAK2, TRAPPC10, TRAPPC8, TRIM59, TRIM67, TRIP6, TRMT10A, TRMT10B, TRPM2, TRPM6, TRPT1, TRRAP, TSEN2, TSEN34, TSFM, TSHZ2, TSLIG3C, TSPAN4, TSPYL1, TSSC4, TSTD1, TTC17, TTC19, TTC31, TTC34, TTC38, TTC7A, TTC7B, TTC9, TTF2, TTL, TTYH1, TUB, TUBB1, TUBGCP4, TUBGCP6, TULP2, TULP3, TUSC3, TUT7, TXNDC11, TXNDC12, TXNDC15, TXNDC16, TXNL4B, UBA6, UBA7, UBE2QL1, UBE2S, UBE2U, UBL4B, UBXN2A, UGT8, UNC13D, UNC93B1, UNCX, UNKL, UPRT, UQCC2, UQCC5, UROC1, USB1, USP21, USP24, USP31, USP32, USP38, UTP14C, UTRN, VASH1, VAV2, VGF, VGLL3, VKORC1, VMA21, VMA22, VPS13C, VPS16, VPS37C, VPS37D, VPS9D1, VSTM2B, VSTM5, VWA3A, VWA7, WARS1, WASF1, WBP1, WBP11, WBP2, WBP4, WDFY3, WDPCP, WDR1, WDR19, WDR25, WDR44, WDR6, WDR70, WDR81, WDR83OS, WDR89, WDR93, WDSUB1, WFDC8, WIPF3, WNK3, WRNIP1, WWC1, WWC3, XAF1, XPO5, XYLB, YAE1, YEATS2, YRDC, ZBTB11, ZBTB26, ZBTB39, ZBTB40, ZBTB41, ZBTB43, ZBTB7B, ZBTB7C, ZBTB8A, ZC2HC1C, ZC3H4, ZC3H8, ZCCHC2, ZCCHC4, ZDHHC1, ZDHHC11, ZDHHC21, ZDHHC22, ZDHHC3, ZDHHC9, ZFAT, ZFC3H1, ZFHX2, ZFP64, ZFP91, ZFTRAF1, ZFYVE1, ZMYND10, ZNF217, ZNF219, ZNF318, ZNF335, ZNF385C, ZNF385D, ZNF407, ZNF414, ZNF423, ZNF462, ZNF507, ZNF512B, ZNF513, ZNF518B, ZNF580, ZNF608, ZNF618, ZNF646, ZNF672, ZNF706, ZNF76, ZNF784, ZNF821, ZNF837, ZNFX1, ZNHIT6, ZSWIM8, ZXDA, ZZZ3

Column: ncomms9549-s4.xlsx-Sheet1-Supplementary_Dataset_3_assignment_of_mouse_orthologs_of_the_known_human_deafness-causing_genes_to_gene_expression_clusters
Caption: Supplementary Data 3Assignment of the mouse orthologs of known human deafness-causing genes to gene expression clusters
Genes (70): ACTG1, CABP2, CDH23, CIB2, CLDN14, COCH, COL11A2, COL4A6, CRYM, DIABLO, DIAPH1, DIAPH3, ELMOD3, ESPN, ESRRB, EYA4, GIPC3, GJB2, GJB3, GJB6, GPSM2, GRHL2, GRXCR1, HGF, ILDR1, KARS1, KCNQ4, LHFPL5, LOXHD1, LRTOMT, MARVELD2, MSRB3, MYH14, MYH9, MYO15A, MYO1A, MYO3A, MYO6, MYO7A, OTOA, OTOF, OTOG, P2RX2, PCDH15, PJVK, PNPT1, POU3F4, POU4F3, PRPS1, PTPRQ, RDX, SERPINB6, SIX1, SLC17A8, SLC26A4, SLC6A5, STRC, TBC1D24, TECTA, TJP2, TMC1, TMIE, TMPRSS3, TNC, TPRN, TRIOBP, TSPEAR, USH1C, WFS1, WHRN
